Source: Rummagene, which extracts columns of genes from supplementary tables. Genes are given as human symbols even where the study used another organism, and not in the table's order.

Genes (242): ABCF1, AHSG, AIF1, AIMP1, BCL6, BMP1, BMP2, C3, C3AR1, C5, CAST, CCL1, CCL17, CCL2, CCL20, CCL21, CCL23, CCL25, CCL26, CCL28, CCL5, CCL7, CCL8, CCR1, CCR10, CCR4, CCR7, CD14, CD27, CD28, CD4, CD40, CD70, CD74, CD86, CEBPB, CKLF, CLEC4E, CREBBP, CRP, CSF1, CSF2, CSF2RB, CSF3, CTF1, CX3CL1, CXCL1, CXCL10, CXCL11, CXCL12, CXCL16, CXCL5, CXCL6, CXCL8, CXCR3, CXCR4, CXCR6, EDA, EPHX2, EPOR, ERBB2, F11R, F2, F3, F8, FGF12, FGF2, FLT3LG, FN1, FOS, FPR1, GATA3, GDF3, GDF5, GDF6, GFI1, GFRA1, GHR, GLMN, GPC1, GPI, GPR68, GREM1, HDAC5, HRH1, ICAM1, IFNAR1, IFNAR2, IFNGR1, IFNGR2, IGSF6, IKBKB, IL10RA, IL10RB, IL11RA, IL12A, IL12RB1, IL12RB2, IL13RA2, IL15, IL15RA, IL16, IL17B, IL17RA, IL17RB, IL17RE, IL18, IL18RAP, IL1A, IL1B, IL1R1, IL1R2, IL1RAP, IL1RN, IL21R, IL23A, IL2RG, IL31RA, IL33R, IL36R, IL4, IL4R, IL5, IL6, IL6R, IL6ST, IL7, IL7R, IL9R, INHA, INHBA, INHBB, IRAK2, IRF1, IRF7, ITGB2, ITIH4, JAK1, JAK2, JAK3, KITLG, LAG3, LAT, LBP, LEPR, LIF, LIFR, LTA, LTB4R, LY75, LY96, MAPK8, MEFV, MGLL, MIF, MMP25, MSTN, MUC4, MYD88, NAMPT, NFATC1, NFATC2IP, NFE2L1, NFKB1, NFKB2, NFRKB, NMI, NODAL, NOS2, NOX5, NR3C1, OSMR, PARP4, PCGF2, PDGFA, PDGFB, PELI1, PELI2, PF4, PF4V1, PROCR, PTAFR, PTGS2, PTPRA, PTX3, PXMP2, RIPK2, S100A8, SCUBE2, SDCBP, SELE, SERPINA1, SERPINE1, SFTPD, SIGLEC1, SIVA1, SLCO1A2, SOCS1, SOCS2, SOCS5, SRGAP1, STAT1, STAT3, STAT4, STAT6, SYK, TACR1, TBX21, TFCP2, TGFB3, TIRAP, TLR1, TLR2, TLR3, TLR4, TLR5, TLR6, TLR9, TMED1, TNF, TNFAIP6, TNFRSF11B, TNFRSF1A, TNFRSF1B, TNFRSF8, TNFRSF9, TNFSF10, TNFSF11, TNFSF13B, TNFSF14, TNFSF15, TNFSF18, TNFSF4, TNFSF8, TOLLIP, TPST1, TRAP1, TYK2, TYMP, VEGFA, VPS45, YARS1
Column: 41598_2023_43221_MOESM1_ESM.xlsx-Inflammatory_Genes-Unnamed_1
Caption: statistically significant gene expression changes are shown in Fig. 2 and recorded in the **Supplementary Data sheet**  Supplementary Information 1

Genes (247): ABCF1, AIF1, AIMP1, BCL6, BMP1, BMP2, C3, C3AR1, C5, CAST, CCL1, CCL17, CCL2, CCL20, CCL21, CCL23, CCL26, CCL28, CCL3, CCL5, CCL7, CCL8, CCR1, CCR10, CCR4, CCR5, CCR7, CD14, CD27, CD28, CD4, CD40, CD70, CD74, CD80, CEBPB, CKLF, CLEC4E, CREBBP, CRP, CSF1, CSF2, CSF2RB, CSF3, CSF3R, CTF1, CX3CL1, CXCL1, CXCL10, CXCL11, CXCL12, CXCL16, CXCL5, CXCL6, CXCL8, CXCL9, CXCR3, CXCR4, CXCR6, EDA, EPHX2, EPOR, ERBB2, F11R, F2, F3, F8, FGF12, FGF2, FLT3LG, FN1, FOS, FPR1, GATA3, GDF3, GDF5, GDF6, GFI1, GFRA1, GHR, GLMN, GPC1, GPI, GPR68, GREM1, HDAC5, HRH1, ICAM1, IFNAR1, IFNAR2, IFNGR1, IFNGR2, IGSF6, IKBKB, IL10RA, IL10RB, IL11RA, IL12A, IL12RB1, IL12RB2, IL13RA2, IL15, IL15RA, IL16, IL17B, IL17RA, IL17RB, IL17RE, IL18, IL18RAP, IL1A, IL1B, IL1R1, IL1R2, IL1RAP, IL1RN, IL21R, IL22RA1, IL23A, IL24, IL2RB, IL2RG, IL31RA, IL33R, IL36R, IL4, IL4R, IL6, IL6R, IL6ST, IL7, IL7R, INHA, INHBA, INHBB, IRAK2, IRF1, IRF7, ITGB2, ITIH4, JAK1, JAK2, JAK3, KITLG, KNG1, LAG3, LAT, LBP, LEFTY2, LEPR, LIF, LIFR, LTA, LTB4R, LY75, LY96, MAPK8, MEFV, MGLL, MIF, MMP25, MSTN, MUC4, MYD88, NAMPT, NFATC1, NFATC2IP, NFE2L1, NFKB1, NFKB2, NFRKB, NMI, NODAL, NOX5, NR3C1, OSMR, PARP4, PCGF2, PDGFA, PDGFB, PELI1, PELI2, PF4, PF4V1, PROCR, PTAFR, PTGS2, PTPRA, PTX3, PXMP2, RIPK2, S100A8, SCUBE2, SDCBP, SELE, SERPINA1, SERPINA3, SERPINE1, SFTPD, SIGLEC1, SIVA1, SLCO1A2, SOCS1, SOCS2, SOCS5, SRGAP1, STAT1, STAT3, STAT4, STAT6, SYK, TACR1, TFCP2, TGFB3, TIRAP, TLR1, TLR2, TLR3, TLR4, TLR5, TLR6, TLR7, TLR9, TMED1, TNF, TNFAIP6, TNFRSF11B, TNFRSF1A, TNFRSF1B, TNFRSF8, TNFRSF9, TNFSF10, TNFSF11, TNFSF13B, TNFSF14, TNFSF15, TNFSF18, TNFSF4, TNFSF8, TOLLIP, TPST1, TRAP1, TYK2, TYMP, VEGFA, VPS45, YARS1
Column: 41598_2023_43221_MOESM1_ESM.xlsx-Inflammatory_Genes-Unnamed_6
Caption: statistically significant gene expression changes are shown in Fig. 2 and recorded in the **Supplementary Data sheet**  Supplementary Information 1

Genes (232): ABCF1, ADORA1, AIMP1, BCL6, BMP1, BMP2, BMP3, C3, C3AR1, C5, CAST, CCL17, CCL20, CCL21, CCL23, CCL26, CCL28, CCL5, CCL8, CCR10, CCR4, CCR7, CD14, CD27, CD28, CD4, CD40, CD70, CD74, CEBPB, CKLF, CLEC4E, CMTM2, CREBBP, CRP, CSF1, CSF2, CSF2RB, CTF1, CTLA4, CX3CL1, CX3CR1, CXCL1, CXCL10, CXCL11, CXCL12, CXCL16, CXCL5, CXCL6, CXCL8, CXCR3, CXCR4, CXCR6, EDA, EPHX2, EPOR, ERBB2, F11R, F2, F3, F8, FGF12, FGF2, FLT3LG, FN1, FOS, FPR1, GATA3, GDF2, GDF3, GDF5, GDF6, GFI1, GFRA1, GHR, GLMN, GPC1, GPI, GPR68, GREM1, HDAC5, HRH1, ICAM1, IFNAR1, IFNAR2, IFNB1, IFNGR1, IFNGR2, IFNLR1, IGSF6, IKBKB, IL10RA, IL10RB, IL11RA, IL12A, IL12RB2, IL13, IL13RA2, IL15, IL15RA, IL16, IL17B, IL17RA, IL17RB, IL17RE, IL18, IL18RAP, IL1A, IL1B, IL1R1, IL1R2, IL1RAP, IL20RA, IL21R, IL22RA1, IL23A, IL2RB, IL2RG, IL31RA, IL33R, IL36R, IL4, IL4R, IL6, IL6R, IL6ST, IL7, IL7R, INHA, INHBA, INHBB, IRAK2, IRF1, IRF7, ITGB2, ITIH4, JAK1, JAK2, JAK3, KITLG, LAG3, LAT, LBP, LEPR, LIF, LIFR, LTA, LTB4R, LY75, LY96, MAL, MAPK8, MGLL, MIF, MMP25, MSTN, MUC4, MYD88, NAMPT, NFATC1, NFATC2IP, NFE2L1, NFKB1, NFKB2, NFRKB, NMI, NODAL, NOX5, NR3C1, OSMR, PARP4, PCGF2, PDGFA, PDGFB, PELI1, PELI2, PF4, PPBP, PROCR, PTAFR, PTGS2, PTN, PTPRA, PTX3, PXMP2, RIPK2, SCUBE2, SDCBP, SERPINA3, SERPINE1, SFTPD, SIVA1, SLCO1A2, SOCS1, SOCS2, SOCS5, SRGAP1, STAT1, STAT3, STAT4, STAT6, TBX21, TFCP2, TGFB3, TIRAP, TLR1, TLR2, TLR3, TLR4, TLR5, TLR6, TMED1, TNFAIP6, TNFRSF1A, TNFRSF1B, TNFRSF8, TNFRSF9, TNFSF10, TNFSF11, TNFSF13B, TNFSF15, TNFSF18, TNFSF4, TNFSF8, TOLLIP, TPST1, TRAP1, TYK2, TYMP, VEGFA, VPS45, YARS1
Column: 41598_2023_43221_MOESM1_ESM.xlsx-Inflammatory_Genes-Unnamed_11
Caption: statistically significant gene expression changes are shown in Fig. 2 and recorded in the **Supplementary Data sheet**  Supplementary Information 1

Genes (257): ABCF1, ADORA1, AIF1, AIMP1, BCL6, BMP1, BMP2, C3, C3AR1, C5, CAST, CCL17, CCL2, CCL20, CCL21, CCL23, CCL24, CCL26, CCL27, CCL28, CCL3, CCL5, CCL7, CCL8, CCR10, CCR4, CCR7, CCR9, CD14, CD27, CD28, CD4, CD40, CD70, CD74, CEBPB, CKLF, CLEC4E, CREBBP, CRP, CSF1, CSF2, CSF2RB, CSF3, CTF1, CTLA4, CX3CL1, CXCL1, CXCL10, CXCL11, CXCL12, CXCL16, CXCL5, CXCL6, CXCL8, CXCL9, CXCR3, CXCR4, CXCR6, EDA, EPHX2, EPO, EPOR, ERBB2, F11R, F2, F3, F8, FGF12, FGF2, FGF7, FLT3LG, FN1, FOS, FPR1, GATA3, GDF3, GDF5, GDF6, GFI1, GFRA1, GHR, GLMN, GPC1, GPI, GPR68, GREM1, HDAC5, HRH1, ICAM1, IFNAR1, IFNAR2, IFNB1, IFNGR1, IFNGR2, IFNLR1, IGSF6, IKBKB, IL10RA, IL10RB, IL11RA, IL12A, IL12RB1, IL12RB2, IL13, IL13RA2, IL15, IL15RA, IL16, IL17B, IL17RA, IL17RB, IL17RE, IL18, IL18RAP, IL1A, IL1B, IL1R1, IL1R2, IL1RAP, IL20RA, IL21R, IL22RA1, IL23A, IL24, IL2RB, IL2RG, IL31RA, IL33R, IL36R, IL4, IL4R, IL6, IL6R, IL6ST, IL7, IL7R, IL9R, INHA, INHBA, INHBB, IRAK2, IRF1, IRF7, ITGB2, ITIH4, JAK1, JAK2, JAK3, KITLG, LAG3, LAT, LBP, LEFTY1, LEPR, LIF, LIFR, LTA, LTB4R, LY75, LY96, MAL, MAPK8, MEFV, MGLL, MIF, MMP25, MSTN, MUC4, MYD88, NAMPT, NFATC1, NFATC2IP, NFE2L1, NFKB1, NFKB2, NFRKB, NMI, NODAL, NOS2, NOX5, NR3C1, OSM, OSMR, PARP4, PCGF2, PDGFA, PDGFB, PELI1, PELI2, PF4, PPBP, PROCR, PROK2, PTAFR, PTGS2, PTN, PTPRA, PTX3, PXMP2, RIPK2, S100A8, SCUBE2, SDCBP, SELE, SERPINA1, SERPINA3, SERPINE1, SFTPD, SIVA1, SLCO1A2, SOCS1, SOCS2, SOCS5, SPP1, SRGAP1, STAT1, STAT3, STAT4, STAT6, TBX21, TFCP2, TGFB3, TIRAP, TLR1, TLR2, TLR3, TLR4, TLR5, TLR6, TLR7, TLR8, TLR9, TMED1, TNF, TNFAIP6, TNFRSF11B, TNFRSF1A, TNFRSF1B, TNFRSF8, TNFRSF9, TNFSF10, TNFSF11, TNFSF13B, TNFSF14, TNFSF15, TNFSF18, TNFSF4, TNFSF8, TOLLIP, TPST1, TRAP1, TYK2, TYMP, VEGFA, VPS45, YARS1
Column: 41598_2023_43221_MOESM1_ESM.xlsx-Inflammatory_Genes-Unnamed_16
Caption: statistically significant gene expression changes are shown in Fig. 2 and recorded in the **Supplementary Data sheet**  Supplementary Information 1

Genes (256): ABCF1, ADORA1, AIMP1, BCL6, BMP1, BMP2, BMP3, C3, C3AR1, C5, CAST, CCL1, CCL17, CCL2, CCL20, CCL21, CCL23, CCL24, CCL26, CCL28, CCL3, CCL5, CCL7, CCL8, CCR10, CCR4, CCR7, CCR9, CD14, CD27, CD28, CD4, CD40, CD70, CD74, CD80, CEBPB, CKLF, CLEC4E, CREBBP, CRP, CSF1, CSF2, CSF2RB, CSF3, CTF1, CTLA4, CX3CL1, CX3CR1, CXCL1, CXCL10, CXCL11, CXCL12, CXCL16, CXCL5, CXCL6, CXCL8, CXCL9, CXCR2, CXCR3, CXCR4, CXCR6, EDA, EPHX2, EPO, EPOR, ERBB2, F11R, F2, F3, F8, FGF12, FGF2, FGF7, FLT3LG, FN1, FOS, FPR1, GATA3, GDF3, GDF5, GDF6, GFI1, GFRA1, GHR, GLMN, GPC1, GPI, GPR68, GREM1, HDAC5, HRH1, ICAM1, IFNAR1, IFNAR2, IFNB1, IFNGR1, IFNGR2, IFNLR1, IGSF6, IKBKB, IL10RA, IL10RB, IL11RA, IL12A, IL12RB1, IL12RB2, IL13, IL13RA2, IL15, IL15RA, IL16, IL17B, IL17RA, IL17RB, IL17RE, IL18, IL18RAP, IL1A, IL1B, IL1R1, IL1R2, IL1RAP, IL20RA, IL21R, IL22RA1, IL23A, IL24, IL2RB, IL2RG, IL31RA, IL33R, IL36R, IL4, IL4R, IL6, IL6R, IL6ST, IL7, IL7R, IL9R, INHA, INHBA, INHBB, IRAK2, IRF1, IRF7, ITGB2, ITIH4, JAK1, JAK2, JAK3, KITLG, LAG3, LAT, LBP, LEFTY1, LEPR, LIF, LIFR, LTA, LTB4R, LY75, LY96, MAL, MAPK8, MEFV, MGLL, MIF, MMP25, MSTN, MUC4, MYD88, NAMPT, NFATC1, NFATC2IP, NFE2L1, NFKB1, NFKB2, NFRKB, NMI, NODAL, NOS2, NOX5, NR3C1, OSM, OSMR, PARP4, PCGF2, PDGFA, PDGFB, PELI1, PELI2, PF4, PROCR, PTAFR, PTGS2, PTN, PTPRA, PTX3, PXMP2, RIPK2, SAA4, SCUBE2, SDCBP, SELE, SERPINA1, SERPINA3, SERPINE1, SFTPD, SIVA1, SLCO1A2, SOCS1, SOCS2, SOCS5, SPP1, SRGAP1, STAT1, STAT3, STAT4, STAT6, TBX21, TFCP2, TGFB3, TIRAP, TLR1, TLR2, TLR3, TLR4, TLR5, TLR6, TLR7, TLR9, TMED1, TNF, TNFAIP6, TNFRSF1A, TNFRSF1B, TNFRSF8, TNFRSF9, TNFSF10, TNFSF11, TNFSF13B, TNFSF14, TNFSF15, TNFSF18, TNFSF4, TNFSF8, TOLLIP, TPST1, TRAP1, TYK2, TYMP, VEGFA, VPS45, YARS1
Column: 41598_2023_43221_MOESM1_ESM.xlsx-Inflammatory_Genes-Unnamed_21
Caption: statistically significant gene expression changes are shown in Fig. 2 and recorded in the **Supplementary Data sheet**  Supplementary Information 1

Genes (59): AIMP1, BMP2, C5, CCL1, CCL16, CCL17, CCL2, CCL20, CCL22, CCL26, CCL4, CCL5, CCL8, CCR1, CCR10, CCR4, CSF1, CSF2, CSF3, CXCL10, CXCL11, CXCL12, CXCL5, CXCL8, CXCR3, ICAM1, IL10RA, IL10RB, IL15, IL16, IL17B, IL1A, IL1B, IL1R1, IL1RN, IL2RG, IL33, IL4, IL5, IL6, IL6R, IL6ST, IL7, IL9R, LTA, LTB, MIF, NAMPT, PF4, SERPINE1, TNF, TNFRSF11B, TNFSF10, TNFSF11, TNFSF13, TNFSF13B, TNFSF14, TNFSF4, VEGFA
Column: 41598_2023_43221_MOESM1_ESM.xlsx-Cytokine_Genes-Unnamed_1
Caption: statistically significant gene expression changes are shown in Fig. 2 and recorded in the **Supplementary Data sheet**  Supplementary Information 1

Genes (60): AIMP1, BMP2, C5, CCL1, CCL16, CCL17, CCL2, CCL20, CCL22, CCL26, CCL3, CCL4, CCL5, CCL8, CCR1, CCR10, CCR4, CCR5, CSF1, CSF2, CSF3, CXCL10, CXCL11, CXCL12, CXCL5, CXCL8, CXCL9, CXCR3, ICAM1, IL10RA, IL10RB, IL15, IL16, IL17B, IL1A, IL1B, IL1R1, IL1RN, IL2RG, IL33, IL4, IL6, IL6R, IL6ST, IL7, LTA, LTB, MIF, NAMPT, PF4, SERPINE1, TNF, TNFRSF11B, TNFSF10, TNFSF11, TNFSF13, TNFSF13B, TNFSF14, TNFSF4, VEGFA
Column: 41598_2023_43221_MOESM1_ESM.xlsx-Cytokine_Genes-Unnamed_6
Caption: statistically significant gene expression changes are shown in Fig. 2 and recorded in the **Supplementary Data sheet**  Supplementary Information 1

Genes (49): AIMP1, BMP2, C5, CCL16, CCL17, CCL20, CCL26, CCL5, CCL8, CCR10, CCR4, CSF1, CSF2, CX3CR1, CXCL10, CXCL11, CXCL12, CXCL5, CXCL8, CXCR3, ICAM1, IL10RA, IL10RB, IL13, IL15, IL16, IL17B, IL1A, IL1B, IL1R1, IL2RG, IL33, IL4, IL6, IL6R, IL6ST, IL7, LTA, LTB, MIF, NAMPT, PF4, SERPINE1, TNFSF10, TNFSF11, TNFSF13, TNFSF13B, TNFSF4, VEGFA
Column: 41598_2023_43221_MOESM1_ESM.xlsx-Cytokine_Genes-Unnamed_11
Caption: statistically significant gene expression changes are shown in Fig. 2 and recorded in the **Supplementary Data sheet**  Supplementary Information 1

Genes (60): AIMP1, BMP2, C5, CCL16, CCL17, CCL2, CCL20, CCL24, CCL26, CCL3, CCL4, CCL5, CCL8, CCR10, CCR4, CSF1, CSF2, CSF3, CXCL10, CXCL11, CXCL12, CXCL5, CXCL8, CXCL9, CXCR3, ICAM1, IL10RA, IL10RB, IL13, IL15, IL16, IL17B, IL1A, IL1B, IL1R1, IL2RG, IL33, IL4, IL6, IL6R, IL6ST, IL7, IL9R, LTA, LTB, MIF, NAMPT, OSM, PF4, SERPINE1, SPP1, TNF, TNFRSF11B, TNFSF10, TNFSF11, TNFSF13, TNFSF13B, TNFSF14, TNFSF4, VEGFA
Column: 41598_2023_43221_MOESM1_ESM.xlsx-Cytokine_Genes-Unnamed_16
Caption: statistically significant gene expression changes are shown in Fig. 2 and recorded in the **Supplementary Data sheet**  Supplementary Information 1

Genes (61): AIMP1, BMP2, C5, CCL1, CCL16, CCL17, CCL2, CCL20, CCL24, CCL26, CCL3, CCL4, CCL5, CCL8, CCR10, CCR4, CSF1, CSF2, CSF3, CX3CR1, CXCL10, CXCL11, CXCL12, CXCL5, CXCL8, CXCL9, CXCR3, ICAM1, IL10RA, IL10RB, IL13, IL15, IL16, IL17B, IL1A, IL1B, IL1R1, IL2RG, IL33, IL4, IL6, IL6R, IL6ST, IL7, IL9R, LTA, LTB, MIF, NAMPT, OSM, PF4, SERPINE1, SPP1, TNF, TNFSF10, TNFSF11, TNFSF13, TNFSF13B, TNFSF14, TNFSF4, VEGFA
Column: 41598_2023_43221_MOESM1_ESM.xlsx-Cytokine_Genes-Unnamed_21
Caption: statistically significant gene expression changes are shown in Fig. 2 and recorded in the **Supplementary Data sheet**  Supplementary Information 1

Genes (75): AR, ARNT, ATF1, ATF2, ATF3, ATF4, CEBPA, CEBPB, CEBPG, CREB1, CREBBP, CTNNB1, DR1, E2F1, E2F6, EGR1, ELK1, ESR1, ETS1, ETS2, FOS, FOXG1, FOXO1, GATA2, GATA3, GTF2B, GTF2F1, HDAC1, HIF1A, HOXA5, HSF1, ID1, IRF1, JUN, JUNB, JUND, MAX, MEF2A, MEF2C, MYB, MYC, NFAT5, NFATC1, NFATC2, NFATC3, NFATC4, NFKB1, NFYB, NR3C1, PAX6, PPARA, PPARG, RB1, REL, RELA, RELB, SMAD1, SMAD4, SMAD5, SMAD9, SP1, SP3, STAT1, STAT2, STAT3, STAT4, STAT5A, STAT5B, STAT6, TBP, TCF7L2, TFAP2A, TGIF1, TP53, YY1
Column: 41598_2023_43221_MOESM1_ESM.xlsx-Transcription_Factors-Unnamed_1
Caption: statistically significant gene expression changes are shown in Fig. 2 and recorded in the **Supplementary Data sheet**  Supplementary Information 1

Genes (75): AR, ARNT, ATF1, ATF2, ATF3, ATF4, CEBPA, CEBPB, CEBPG, CREB1, CREBBP, CTNNB1, DR1, E2F1, E2F6, EGR1, ELK1, ESR1, ETS1, ETS2, FOS, FOXG1, FOXO1, GATA2, GATA3, GTF2B, GTF2F1, HAND1, HDAC1, HIF1A, HOXA5, HSF1, ID1, IRF1, JUN, JUNB, JUND, MAX, MEF2A, MEF2C, MYB, MYC, NFAT5, NFATC1, NFATC2, NFATC3, NFATC4, NFKB1, NFYB, NR3C1, PPARA, PPARG, RB1, REL, RELA, RELB, SMAD1, SMAD4, SMAD5, SMAD9, SP1, SP3, STAT1, STAT2, STAT3, STAT4, STAT5A, STAT5B, STAT6, TBP, TCF7L2, TFAP2A, TGIF1, TP53, YY1
Column: 41598_2023_43221_MOESM1_ESM.xlsx-Transcription_Factors-Unnamed_6
Caption: statistically significant gene expression changes are shown in Fig. 2 and recorded in the **Supplementary Data sheet**  Supplementary Information 1

Genes (77): AR, ARNT, ATF1, ATF2, ATF3, ATF4, CEBPA, CEBPB, CEBPG, CREB1, CREBBP, CTNNB1, DR1, E2F1, E2F6, EGR1, ELK1, ESR1, ETS1, ETS2, FOS, FOXG1, FOXO1, GATA2, GATA3, GTF2B, GTF2F1, HAND1, HDAC1, HIF1A, HNF1A, HOXA5, HSF1, ID1, IRF1, JUN, JUNB, JUND, MAX, MEF2A, MYB, MYC, MYOD1, NFAT5, NFATC1, NFATC2, NFATC3, NFATC4, NFKB1, NFYB, NR3C1, PAX6, PPARA, PPARG, RB1, REL, RELA, RELB, SMAD1, SMAD4, SMAD5, SMAD9, SP1, SP3, STAT1, STAT2, STAT3, STAT4, STAT5A, STAT5B, STAT6, TBP, TCF7L2, TFAP2A, TGIF1, TP53, YY1
Column: 41598_2023_43221_MOESM1_ESM.xlsx-Transcription_Factors-Unnamed_11
Caption: statistically significant gene expression changes are shown in Fig. 2 and recorded in the **Supplementary Data sheet**  Supplementary Information 1

Genes (79): AR, ARNT, ATF1, ATF2, ATF3, ATF4, CEBPA, CEBPB, CEBPG, CREB1, CREBBP, CTNNB1, DR1, E2F1, E2F6, EGR1, ELK1, ESR1, ETS1, ETS2, FOS, FOXG1, FOXO1, GATA1, GATA2, GATA3, GTF2B, GTF2F1, HAND1, HDAC1, HIF1A, HNF1A, HOXA5, HSF1, ID1, IRF1, JUN, JUNB, JUND, MAX, MEF2A, MEF2C, MYB, MYC, MYOD1, NFAT5, NFATC1, NFATC2, NFATC3, NFATC4, NFKB1, NFYB, NR3C1, PAX6, PPARA, PPARG, RB1, REL, RELA, RELB, SMAD1, SMAD4, SMAD5, SMAD9, SP1, SP3, STAT1, STAT2, STAT3, STAT4, STAT5A, STAT5B, STAT6, TBP, TCF7L2, TFAP2A, TGIF1, TP53, YY1
Column: 41598_2023_43221_MOESM1_ESM.xlsx-Transcription_Factors-Unnamed_16
Caption: statistically significant gene expression changes are shown in Fig. 2 and recorded in the **Supplementary Data sheet**  Supplementary Information 1

Genes (78): AR, ARNT, ATF1, ATF2, ATF3, ATF4, CEBPA, CEBPB, CEBPG, CREB1, CREBBP, CTNNB1, DR1, E2F1, E2F6, EGR1, ELK1, ESR1, ETS1, ETS2, FOS, FOXG1, FOXO1, GATA1, GATA2, GATA3, GTF2B, GTF2F1, HAND1, HDAC1, HIF1A, HOXA5, HSF1, ID1, IRF1, JUN, JUNB, JUND, MAX, MEF2A, MEF2C, MYB, MYC, MYOD1, NFAT5, NFATC1, NFATC2, NFATC3, NFATC4, NFKB1, NFYB, NR3C1, PAX6, PPARA, PPARG, RB1, REL, RELA, RELB, SMAD1, SMAD4, SMAD5, SMAD9, SP1, SP3, STAT1, STAT2, STAT3, STAT4, STAT5A, STAT5B, STAT6, TBP, TCF7L2, TFAP2A, TGIF1, TP53, YY1
Column: 41598_2023_43221_MOESM1_ESM.xlsx-Transcription_Factors-Unnamed_21
Caption: statistically significant gene expression changes are shown in Fig. 2 and recorded in the **Supplementary Data sheet**  Supplementary Information 1

Paper: PMC10517978
